Paper: PMC4832257
Gene lists read by software from the paper's tables and supplementary files (Rummagene). Names were converted to human gene symbols, whatever the organism studied; row order is not kept.

Column: JCB-116-2552-s006.docx-0-Gene_Symbol
Caption: Supplementary Table S3  Click here for additional data file
Genes (5): IL6, LOXL2, SNAI1, TWIST1, ZEB2
